Paper: PMC6441896
Source: Rummagene, which extracts columns of genes from supplementary tables. Genes are given as human symbols even where the study used another organism, and not in the table's order.

Column: MOL2-13-757.nxml--Target_1
Caption: kit (SAbiosciences, Qiagen, Hilden, Germany) according to manufacturer's protocol and reverse‐transcribed to cDNA using RT**2**  Details for other primersBCL2PTENBCLXLBAXALDH1CD133
Genes (6): ZEB2, SNAI2, CD44, BMI1, TWIST1, ZEB1
